Paper: PMC11241862
Source: Rummagene, which extracts columns of genes from supplementary tables. Genes are given as human symbols even where the study used another organism, and not in the table's order.

Column: 13643_2024_2579_MOESM2_ESM.docx-0-Search_ID
Genes (19): FAU HTR1E PSMD1 RPS13 RPS15 RPS16 RPS17 RPS18 RPS19 RPS20 RPS21 RPS23 RPS24 RPS25 RPS26 RPS27 RPS28 RPS29 RPS5
